Source: Rummagene, which extracts columns of genes from supplementary tables. Genes are given as human symbols even where the study used another organism, and not in the table's order.

Genes (5): ACTB GLS GLUD1 GLUL GOT2
Column: ijms-23-00560.nxml--Gene
Caption: GLUL, and GOT2 mRNA expression. Primers were designed to span an exon–exon junction (see **Table 1**)  List of primers used for RT-qPCR; primer sequences and amplicon lengths, with GUSB (G), HPRT1 (H), or ACTB (A) as reference genes, are providedCCND1ACTA2PCG1-αTGFB3COL1A2COL6A3GLUT1HK2GPIALDOAALDOCPKM2LDHASLC1A5GLS1GLUD1GLULGOT2ACTBHPRT1GUSB

Paper: PMC8745660
